Paper: PMC10783619 (part 3 of 3)
Source: Rummagene, which extracts columns of genes from supplementary tables. Genes are given as human symbols even where the study used another organism, and not in the table's order.

Column: mmc3.xlsx-DEPs_Acute_DEG_Directions-gene_name; mmc3.xlsx-DEPs_Acute_DEG_Directions-ID; mmc3.xlsx-DEPs_Acute_DEG_Directions-Gene_Name
Caption: the gene-protein pairs were significantly correlated, of which 95% were positively correlated (Figure 3A; **Table S2**)  Table S2. List of all gene-protein pairs, related to Figure 3
Genes (105): ABCB8 ACAT1 ACOT9 ACSL1 ACSS1 AFG3L2 AKAP1 ARHGDIB ASAH1 ATL2 BCL2L13 BCS1L BDH2 BZW1 C10orf71 CACNA1S CAVIN2 CAVIN4 CLIP1 CMC2 COL15A1 COQ10A COQ6 CPT1B CTNND1 CYB5A DCTN4 DIAPH1 DNAJA1 DNAJA4 DUSP3 ECPAS EGFLAM EHD1 EIF2S1 EIF4A1 EIF5 EPHX1 FABP3 FAHD1 FERMT2 FILIP1 FN3K FUNDC2 GNG11 GRPEL1 HACD1 HEXB HSDL1 HSPA9 HSPB3 HSPD1 IPO7 KLHL34 KPNA1 LAMTOR3 LYPLAL1 MAPRE2 MCFD2 MIMS1 MRPL13 MRPL23 MRPS25 MRPS30 MSN NCEH1 NDUFB8 NPEPPS NRP1 NUDT6 OSBPL6 PDP1 PERM1 PLCD4 PLIN2 PLIN5 POFUT1 PPA1 PPP1CB PPP2R5A PPTC7 PSMD12 PTGES3 PTRH2 RBM14 RETSAT RPIA SARS2 SH3GLB1 SLC25A42 SLC37A4 SMARCC2 TANGO2 TECR TFAM TMEM38B TMEM70 TOMM20 TPP2 TRIM25 TRMT10C USP9X WARS2 WDR1 YWHAG
